Gene lists read by software from the paper's tables and supplementary files (Rummagene). Names were converted to human gene symbols, whatever the organism studied; row order is not kept.

Genes (11): ABCA7, BIN1, CD2AP, CLU, CR1, LRRC4C, MS4A6A, PICALM, PTK2B, SHARPIN, TREM2
Column: 13059_2025_Article_3564.nxml-Table_2-Nearest_gene; 13059_2025_3564_MOESM3_ESM.xlsx-Table_S6-Unnamed_4

Genes (7): BIN1, CR1, GRIN3B, MS4A6A, PICALM, TREM2, WNT3
Column: 13059_2025_Article_3564.nxml-Table_3-Nearest_gene

Genes (137): ABCA1, ABCA7, ABI3, ABR, ACE, ACER3, ADAM10, ADAM17, ADAMTS1, AGRN, ALCAM, ANK3, ANKH, ANTXR2, APH1B, API5, APOC1, APOE, APP, ARHGAP45, BANK1, BCKDK, BIN1, BLNK, CACNA1A, CASS4, CCDC6, CD2AP, CD33, CHD2, CHODL, CLIC4, CLNK, CLU, CNTNAP2, COX7C, CR1, CTSB, CTSH, DOC2A, ECHDC3, EDEM1, EED, EFCAB14, EML6, EPDR1, EPHA1, FAM47E, FERMT2, FHOD3, FOXF1, FRMD4B, GCH1, GPC6, GRIN3B, GRN, HAVCR2, HLA-DQA1, HLA-DRB1, HS3ST5, ICA1, IDUA, IL34, INPP5D, JAZF1, KCNJ15, KLF16, LILRB2, LRIG1, LRP1B, MAF, MEF2C, MINDY2, MME, MS4A2, MS4A4A, MYO15A, NCK2, NECTIN2, NFIC, NME8, NTN5, NYAP1, PALM, PALM2AKAP2, PAPOLG, PICALM, PIK3C2G, PLCG2, PLEKHA1, PRDM7, PRKD3, PSD3, PTK2B, PTPRN2, RAB3C, RASGEF1C, RBCK1, RBFOX1, RBM47, RHOH, RIN3, ROBO1, SCIMP, SEC61G, SHARPIN, SIGLEC11, SIPA1L2, SLC24A4, SLC2A4RG, SNX1, SORCS1, SORL1, SORT1, SPDYE3, SPI1, SPPL2A, SUDS3, SYTL2, TMEM106B, TNIP1, TOMM40, TPCN1, TRDN, TREM2, TREML2, TSPAN14, TSPOAP1, UMAD1, UNC5CL, USP32, USP6NL, VRK3, WDR12, WDR70, WDR81, WNT3
Column: 13059_2025_3564_MOESM3_ESM.xlsx-Table_S7-Unnamed_5

Paper: PMC12273372
